Source: Rummagene, which extracts columns of genes from supplementary tables. Genes are given as human symbols even where the study used another organism, and not in the table's order.

Genes (7): TLR5 TLR7 TLR8 TLR2 TLR3 TLR4 TLR9
Column: v1.xml-Table_1-TLR

Genes (8): CD14 CD36 LGMN HMGB1 TRIL CAMP CNPY3 LY96
Column: v1.xml-Table_2-Unnamed_0

Paper: PMC3677579
